Paper: PMC9170821 (part 4 of 4)
Gene lists read by software from the paper's tables and supplementary files (Rummagene). Names were converted to human gene symbols, whatever the organism studied; row order is not kept.

Column: JCMM-26-3183-s001.xlsx-Endo_DAPI_ERG_VaDadj_vs_NC-Gene
Caption: microglia; Macro, macrophage. All data are mean ± SEM. See also Figures S4 and **S5**  Tab S5  Click here for additional data file
Genes (947): APBA1 WDR7 RTTN PLAUR ZIC1 ATP8A1 LAPTM5 MAST4 TRPC4AP GAS7 MAP3K13 MOSMO BTBD9 RNF130 NFIC NBEA BRWD1 ACYP2 CBLB LYN MORF4L2 LDLRAD3 PTPRA FMN1 SGCZ SRGAP2C MLKL PLSCR1 DNAJB6 SRFBP1 FXR1 NUDC MAF PDSS2 TNRC6B MYO9B TGFBR1 SLC8A1 STRBP DNMT3A RIN3 IFNGR2 CALD1 SPOCK1 ITGA5 ZEB1 CCDC91 AFF1 PSEN1 RNF220 PLEKHG1 SYNDIG1 SOD2 SVIL EVL CADM2 TEAD1 NES UTP23 CSF1R AHCTF1 CDC42SE2 HIBCH RNF213 CNST SH3RF3 DPP10 SLC11A1 GLIS3 ATRN SHTN1 PMAIP1 PTPRG ADAMTSL1 EGFR SLC23A2 ARHGAP12 FAM13A FAF1 KIRREL3 PRUNE2 MBP AGFG1 AIG1 P2RX7 R3HDM2 SMURF1 CNTNAP2 ABHD12 PKP4 PSD3 ST6GAL1 TBC1D12 SESN3 PPP1R12B SRP14 DOCK5 ZNF609 MAFF MIB1 CACNA1D GRB2 C17orf67 MAFG PPID COMMD10 RBKS MKNK2 SKAP2 SIX4 ARHGEF6 SSH2 MOBP RBFOX1 CDH11 PRKD1 LPGAT1 PCM1 RPS6KA2 ABI1 LPAR6 CIITA PLPP1 CCDC59 BST2 BHLHE41 IFRD1 RSF1 ADGRL4 SLC1A3 PHACTR1 L3MBTL4 WASHC4 ANKRD17 PEX5L LIMCH1 NXN MAML2 ERG AP1B1 ARHGEF28 RAPGEF4 GOLGA4 RGS1 ADGRB3 CACYBP PICALM HIVEP1 TMSB10 LPIN2 TMCC3 SDCBP GPHRB HDAC8 USP53 CBFA2T2 EML4 SQSTM1 RNF38 SLC2A5 FAM219A TIMP2 FCGBP PLCG2 APOE PKD2 MRPL18 UNC5C DEDD2 CYRIB HNRNPU ITCH JAZF1 SORL1 AHSA1 TET3 ITGAX ARHGAP15 SPATS2L ZNF800 APPL2 SHANK2 MTCH1 ANK2 PAPOLA RPS23 SETX SAMSN1 TMCC1 NCF1 ARFGEF1 RND3 ELOVL5 FMNL3 DLGAP1 SEMA6B DPYSL2 CYP39A1 KLF7 SMAD1 WASF2 NAA16 ASAP1 POU2F1 RUNX2 PDE10A NSD1 CELF1 CLIC2 KIF13B TBC1D14 IGFBP7 SND1 DSCAM EPS15 DLG2 IGSF21 RASGRF2 TRIM56 PCNX2 TENM4 REV3L ITM2B RPLP1 SRGAP3 VPS8 PARP14 MAP7 GNG7 PIK3AP1 TRIO HIVEP3 MGAT4A NAV2 ZNF761 RNF150 TRPM2 H2AC6 AOAH SGK1 DOCK9 NAALADL2 GIPC2 EGFL7 UBE4B DNAJB1 ZFPM2 RNF169 CCDC7 RPS6KA3 SPRED1 CD74 SEM1 RBPMS ETS1 RAPGEF2 CNTNAP3B PIAS2 SLC7A11 VRK2 GAREM1 SBNO2 CDKN1A HSPA9 PRKN ANKRD33B TLR2 SLBP UBE2D2 MSX1 SUGT1 TXNRD1 PACSIN2 NCAM1 PPM1B ADNP2 BLNK BCL10 PDZRN3 CPM PPFIBP1 GALNT10 ENSA ZNRF2 ACTR2 PLA1A MAP3K5 TSPAN5 TOR1AIP2 TRIM26 TULP4 C9orf40 HNRNPA2B1 PHLDB2 TCAF2 RUVBL2 LONP2 IVNS1ABP SPECC1 ABR ANXA3 STARD4 FUT8 JDP2 ANXA1 CHORDC1 STOM DMXL1 RSRC1 ADGRF5 PUM1 MTSS1 RASA2 PREX2 CGNL1 GRK5 BICRAL CEBPD UBC SASH1 P4HA2 GRB10 FOXF1 PLSCR4 CP ZDHHC14 APP MPDZ PLP1 DIP2B RASGEF1B NMT2 MFHAS1 HSPE1 TIAM1 SPTLC2 IQCJ-SCHIP1 CWF19L2 CHIC2 SMAD2 SNX29 CSMD1 WARS1 DDHD2 SPTAN1 XYLT1 DNAJA1 MITF GPHRA STIP1 RALGAPA1 TMEM140 AGO4 PTGES3 JUN CERS6 TRIM25 ANKRD44 PKN2 SENP6 MOB4 PLS3 CHST11 SLC25A13 HRH1 ST8SIA4 TTC19 SPG11 GALNT18 RBAK-RBAKDN GOLM1 SRGN CAMK2D ARID1A LHFPL2 HSPA8 KHDRBS3 KTN1 RNF144B PAM NPAS3 PRKAG2 RNF149 PARVB WDR70 SOCS3 GOLM2 RNF217 KDM2A CEMIP2 C2CD5 WWOX SIPA1L1 RAP1GDS1 DTNA ANK3 BMP6 ITFG1 PTPN2 RYR1 CALCOCO2 CAB39 NPAS2 OTUD7A CCT4 CDK19 TCP1 ARHGAP24 SLC9A9 HLA-DRA CTSB MSL3 LCOR ARHGAP5 MAFK PDE4B HSPE1-MOB4 GCNA HIPK2 ARMH3 CDC14B ACSL3 CASP5 SPP1 RICTOR UBB KCNIP1 ZNF83 GRAMD1B KAT2B UBAC2 CADPS2 BTBD7 ZDHHC18 CRTC3 CCDC50 CHKA TMEM117 CLEC2B IL17RA HSPA1B NCK2 TRAPPC9 CHD7 AKAP6 IRF2BP2 TPK1 NOTCH1 OLR1 FAR2 EDIL3 ZFHX3 NAIP ANAPC16 DST DPH6 PRKCH PBRM1 GTF2I SYTL3 OXR1 ZNF652 RNF111 QTMAN MCL1 ATXN10 CACNA1A GRK3 CSNK1A1 ID3 HERC4 TENM3 NEDD4L CLDN5 PHF10 HSP90AA1 LPAR1 CCN2 CSF2RA FOXP2 IL1RAPL1 CCND3 SMAD9 KLF6 SEMA4D CTNNA3 BPTF TRIP12 GLS GLDN POU2F2 CNKSR3 JAK2 EHMT1 BIN1 TNFRSF12A SOX5 MSN ASCC3 HDAC9 SERTAD1 CHSY3 BAG3 NRP1 TMEM87B MAPKAP1 CPQ EDN1 QKI TSHZ2 SLC7A1 TBC1D2 TTLL7 EVI5 AKAP12 MAML3 COBLL1 IL3RA CRIM1 ANXA5 DNAJA4 ZC3HAV1 RUNX1 HSPA6 INO80D UMAD1 FERMT2 HEATR5B KCTD8 PLCL1 ZFP36L2 GNAS SAMD4A DOCK2 HSPD1 ROCK1 PTPA KCNMA1 NCKAP1L PAG1 ALCAM ERO1A ARHGAP22 FAM135A SERPINE1 SLC44A1 TANC1 NEK10 MSI2 MVB12B ATN1 PTPRN2 TNS3 ASPH TF PTK2 LINGO1 LRRK2 ESYT2 NCKAP5 NOP58 CDYL2 FRMD5 CD86 CASP1 ST18 TCF7L2 COPA CBL PIGL NCAM2 XPR1 KIF13A TRAK2 KCNK13 FYN KCNQ3 APBB1IP NHERF2 SNX3 IGF1R TRAF2 ANO6 DLEU7 EIF1 BCAS2 HSPA1A NFIL3 RYBP LDLR CDH18 ALPK1 ITPRID2 USP24 CCT5 CPNE8 TAOK3 LDLRAD4 CTNNAL1 SOD1 ZFP36L1 SCIN SUPT3H PSAP MBOAT7 ZNF710 RGS10 UEVLD SOCS6 RTN1 TFEC DENND3 ADGRL2 PPP1R3B ZFAND2A NFIB MYO1E TNRC6A CCDC88A SLC39A11 RCSD1 CASP7 TMEM156 ST13 LPCAT2 CARHSP1 SHLD1 EPAS1 ADAM28 PTPRT PFKFB3 ALOX5 FTL INPP5A LAMP2 PAWR ATM RPS16 ATG4C CLK1 AUTS2 RHBDF2 FAM168A PADI2 PIK3R5 WIPF1 IL32 GJA1 PLXNA2 SPATA6 RANGAP1 DGKE PON2 PALD1 USP25 HTRA1 GATAD2B HS3ST4 ARRB1 GBP2 CFAP161 LAMA4 NUFIP2 UGP2 SYNE2 AZIN1 NPL FARS2 MRTFB KLHL5 OPA3 FAM149A TLN2 TM4SF1 MBNL1 WDFY2 SIPA1L3 DIAPH2 FOSL2 PLCB1 AMBRA1 WDFY4 CYFIP1 SYN3 STAT3 FNBP1 DTNB TRIM2 PPP1R15A AGBL4 PITPNC1 RAP1A PITPNM2 PIAS1 FYB1 SLA CHD9 BMP2K CLU CCNL1 HSPB1 FRMD4B GPM6B CAMK1D PDE1C C2CD2 CCN1 PLOD2 PPP2R2B SGK3 ITPR1 ITGA2 ATP11A FGFR1 FLNB STAU2 G3BP1 SUCLG2 SORBS1 DOCK10 RBM47 MYO1F PTPRC TPM1 KCNIP4 ADAMTS9 ADGRG6 EIF4G3 SERPINH1 KIAA1549 RIN2 DOCK8 HSPA4 SYK LY96 ATP9B EXOC5 PTPRD PTPRM TBXAS1 MTMR3 PPP6R2 MRPS6 KIF16B HSPH1 NEBL MAPK1IP1L DNAAF9 MYH9 WSB1 TPT1 UBE2B CHRNA5 NTM HNRNPA3 ZNF343 PKN3 RNF13 SLC26A3 PHC2 SAMHD1 CGAS PODXL LHFPL6 ADK EIF5 ABCG1 HSP90AB1 SLCO2B1 ZMYND8 AKAP9 LAMA5 STK4 MYO10 SERF2 MCU LRMDA CREM ATP8B4 FAM167B KCNQ1 NFATC2 SARAF PRKACB SESTD1 ABHD3 SDCCAG8 ACSL4 VAV1 PLD1 UBE2D3 USPL1 SETD2 ARAP2 FKBP5 GPD2 IPCEF1 HNRNPF LRIG1 EPSTI1 ENTPD1 ABLIM1 IFI44L MANBA ANKRD37 ANKS1B AKAP10 C3 SMAP2 DDX5 CMIP TCEAL9 NRXN3 ABCB1 RASGEF1C P4HA1 GAB2 MACROD2 LRRK1 FKBP4 FRMD4A HIVEP2 INPP5D RAB31 CX3CR1 LSMEM1 RGS12 NKRF RGS16 SPINDOC GNA13 NDRG1 HMGB1 BANP ST8SIA6 SUMF1 SLC24A2 TNRC18 RAB10 ITPR2 NEDD9 SYT17 VPS13B ANOS1 MT2A SCAF8 TAOK1 WDPCP USP32 NR4A1 CPED1 ARHGAP25 SPATA6L RREB1 MYO5A SHROOM1 CASP4 WDFY3 LIMS1 IKZF1 SELENOW GARRE1 CPVL CASP10 TEK PLXDC2 MON2 HOPX TANC2 RAPGEF1 GALNT2 DOCK11 CADM1 ACER2 TM4SF18 GPBP1 DOCK3 HOMER2 COL19A1 LARP4 PPP1R21 ANKUB1 NAV3 GPATCH8 SNAP23 NUDT9 TBL1XR1 VCL PTPRJ FBXL20 TAB2 SLC30A1 PNLDC1 RFX7 FZD4 FAM13B YBX3 MYCT1 RGCC CDC42BPA DCAF6 PCDH9 RABGAP1L HSPA4L GPM6A DAB1 PTPN14 TSHZ1 CD53 BACE2 CCT3 SLC38A2 PRKCB FGFR1OP2 ITGB1 LCA5 MCTP1 PITPNB CSF3R SH3BGRL RPRD2 PLCL2 C1QB TNFRSF10D UBR1 PHLPP1 BCL2 HAVCR2 RBM26 LY86 EPB41 KAT6B P2RY12 TMEM163 TMEM144 STX8 RPL11 CALCRL SCLT1 TUT4 PPP2CB ZEB2 HBP1 PDZD2 EPB41L2 DOCK1 PREX1

Column: JCMM-26-3183-s004.xlsx-DEG_e1-Supplementary_Table_9_List_of_differentially_expressed_genes_of_endothelial_cell_subclusters_e1-e3_Related_to_figure_4
Caption: distinct gene sets by expression change localized to each cluster (Figure 4C and Table **S9**)  Tab S9  Click here for additional data file
Genes (423): CMTM8 SMAP1 PSMF1 SUN1 IFI44L PIAS2 PHKB FOXO1 TGFBR3 DENND1B GOLPH3 KCNT2 ATL2 HERPUD1 CDH11 ZNF608 WBP1L PPP3CC GRB10 ANKRD36 SYNJ2 PPP4R1 ATP1A1 STOX2 DENND6A ANO10 TMEM135 STARD8 NCOA1 EGFL7 LIMS2 SLC1A1 EPS15 TFRC DYNC2I1 RABGAP1L IFI44 EPN2 SLCO4A1 OSMR ZMIZ1 CNTLN FHIP2A ENG AKT3 CDC42 TACC1 PAPSS2 SLCO3A1 STX12 CCNY DOCK1 CCND3 HPCAL1 DPP8 PRKD3 ANO2 RNF115 HACE1 SMAD6 BSG CNOT8 PXN S1PR1 ARL15 SPAAR WWP1 LRMDA CHN1 NFKBIA CHSY1 CP DUSP1 TUBB6 GNAI2 EMP2 TMOD3 NOSTRIN CCDC85A CAPZA1 SORBS2 HGSNAT THSD7A ASAP1 PDE10A ACSL5 SERINC5 FBXW11 GALNT15 IL6R CDC27 PKM LRP8 SLC30A7 ZHX3 HERC2 DIPK2B ADAMTS6 PRSS23 RNF144B DAB2IP MYO9A UNC13B PON2 CD34 POMP C1GALT1 CD99 SNAPC3 FNBP4 ARHGAP29 PRELID2 SEC63 VGLL4 ETS2 PARP4 SH3GL1 IKBKB MAOA LMBR1 TMEM44 EIF4G3 TRPM6 KLC1 APPL1 CYYR1 HEG1 FLT1 TRIM22 CADPS2 SCARB1 SHROOM2 LRP6 SEC24B TRAPPC9 IL4R PPP1R16B HIVEP1 FLI1 EML1 INSR ABLIM1 NFATC2IP SLC7A5 MX1 RUNDC3B ARHGAP26 SOX5 SMAD7 OPHN1 SCMH1 PRKCH DCLK2 ABCB1 SLC2A1 MAN1A2 SNRK THSD4 RBMS3 ESYT2 ACTN1 ATP10A ZNF423 DDX60L NHLRC2 TBC1D12 NR3C2 SPNS2 FRYL ABCD3 HIF3A IQSEC1 FGD5 TNFRSF1B SRGN ROBO4 TTLL5 MEF2A MTUS1 ADD1 ARHGAP31 PRKRIP1 PPM1H GIMAP8 LAMA3 PDGFB AGFG1 MYEF2 MYRIP ATP7B PTTG1IP XPR1 TIPARP RBFOX2 LMCD1 FOXP1 SLCO2B1 TPM3 GPCPD1 GRAPL SIPA1L1 NXN SEC14L1 NAMPT CEP112 SNTG2 TNS1 ITGA6 KATNBL1 ZNF33A EXOC4 ECE1 ADAM15 NALF1 RELL1 SLC38A5 ARHGEF3 ZBTB16 SYPL1 TDRD10 PLCB4 LEF1 SPARCL1 PIK3C2A EEFSEC GRAMD1A SH3BP4 IL1R1 ARSG TPTEP2-CSNK1E VPS36 DNM3 CTNND1 EFNA1 JCAD MCM9 SLC26A2 GGT5 SLC30A9 XAF1 RIGI PPP1R13B FKBP5 FANCC SH2D3C HYAL2 CCDC186 KPNB1 HIPK3 RPS6KA2 RGS3 ICA1 MT1X ARFGEF2 SORT1 TAGLN2 VEZT ZKSCAN1 LIMA1 FBXL7 MRTFB LRRC32 GALNT18 EMSY RALGAPA2 RSU1 BMPR2 DGKH LDHA B2M SPTBN1 TBCD SPOCK2 MXI1 TMED10 BBS9 TPD52L1 RERE VWA8 FUS UPF3A PDE4D NEDD9 LMO2 SCFD1 PITPNA ABCG2 NSRP1 EPHA3 BTNL9 KLHDC10 ZNF366 SLFN5 CFLAR TGM2 PDLIM5 MFSD2A STAT1 CLDN5 CD2AP ARNT2 SMG6 PRICKLE2 AFF3 IL15RA SERPINB6 PDLIM1 LRRC1 TIMP3 EGLN1 ARSB SLC19A3 HSPG2 TTC14 NKTR ITGA1 ACTN4 CHD1L KLHL20 SNED1 MAP3K20 RHOBTB1 CPD HES1 FN1 FAM107A DAP RBM17 SS18 CFH HILPDA HLCS PECAM1 IBTK EXOC2 PRKX ANXA2 PTPRB ANKRD13C SLC2A3 LIFR LDB2 HLF MSH3 SBF2 PALMD ELOVL7 BHLHE40 WSB1 IER3 RBMS2 HLA-E EPB41L4A SHROOM4 EPHA4 AP3S1 PTPRG TSHZ2 SEMA6A UVRAG TJP1 ATP11B JMJD1C NUAK1 NOVA1 FDPS ZNF385D MECOM IGF1R DHRSX HLA-A FBXL17 PDCD4 MT2A CEMIP2 ARRDC3 ME3 ITM2A OPTN ENAH EVA1C CRYBG3 PKP4 ANKRD28 USP54 MAP3K8 ATP8B1 EPAS1 RPGR LDLRAD3 SHE ADIPOR2 TPST1 ST6GALNAC3 PLPP1 VWF APOLD1 RCOR3 MT1E NFIB TSC22D1 SULF2 JAM2 SHISA5 ZFYVE28 STXBP6 RAMP3 CCDC3 WWTR1 NGLY1 DEPP1 UBR5 CACNA1C RPAP2 LRBA HLA-B IRAK3 AFDN PPP4R3A PLAT RAPGEF5 CTNNB1 ID1

Column: JCMM-26-3183-s004.xlsx-DEG_e2-Gene
Caption: distinct gene sets by expression change localized to each cluster (Figure 4C and Table **S9**)  Tab S9  Click here for additional data file
Genes (677): PPID PNPLA8 MGAT1 SNX3 MIB1 FRMD6 ERG SRP14 HBP1 BAG3 CERS6 TCEAL9 OGT PLCG2 CCNL1 FZD4 MAP3K11 PICALM YES1 ARHGAP5 PRKCE NRIP1 HRH1 NDRG1 ERO1A CALCRL ZIC1 GPR85 SYNE2 ANKLE2 ADAM10 HSD17B12 SPART RUSC2 CDH5 INPP5A HSPA9 SLC3A2 XRN2 TM4SF18 TBK1 HNRNPA2B1 ANXA3 FANCL NKRF PPM1F CLEC1A MSL3 DNAJC15 RTN1 CKMT2 CHRNA5 SKIC8 SAV1 CHORDC1 TEAD1 SERF2 MFHAS1 GLIS3 TMEM243 HSPA6 MERTK TBPL1 AFAP1L2 CNOT6L GIPC2 UBR1 LEMD3 HSPA1A KANSL1L NRP1 EDN1 PAM SLC25A53 SKI PITPNB CDKN1A CHIC2 PITPNC1 APP MCU TNFRSF10D CCT6A HERC4 HIPK1 AASS ZNF761 RIN2 MFAP3 LAMA4 RPS6KA3 MRPL18 TRA2B RUFY3 UBB CRIM1 MAP2K3 PURA SOD1 SPTAN1 DNAJC7 TECR AHSA1 CLIC2 IRF2BP2 CDC42BPA NOTCH1 STAT3 HSPA5 PTPA ST3GAL6 SLC30A1 GBP3 DCDC1 ZNF343 UBE2D3 GATAD2A CNKSR3 PRKACB ITGA2 BACE2 TRAF3 GCLM CASP4 CCDC59 B4GALT5 CASP7 CCNH PDZD2 UBR2 HIVEP2 WDR13 TNS2 HOPX CNRIP1 CCDC149 ATN1 PKN3 P4HA1 ELOC FMNL2 EIF1 MRPS6 SLC39A10 GNG11 MAP1LC3B LARP1B KIF13A ADNP2 PARVB AFF1 NR3C1 KANK1 ANXA1 DNAJA4 CPEB2 NUDT9 SOCS3 PPP1R15A CTNNAL1 STIP1 NEBL FTL FAM241A ATP11A SERPINE1 IL32 TPM1 BANP MRPL1 CEBPD SMAD1 KITLG CLU TRAM2 PRKD1 IVNS1ABP ZC3HAV1 PARD3 ITGA5 SPATA6L TXNRD1 RNF169 PKIG PRDX1 CDYL2 ZNRF1 MAP4K3 SLC20A2 PLA1A PPM1K EFCAB13 TENT5A IPMK PLIN2 SHC2 AAK1 DNAJB1 PPFIBP1 GULP1 ATP2C1 UBE2B SRFBP1 CACYBP EEF1A1 SFPQ ST8SIA6 MTCH1 JUN NEDD4L SMAD9 KTN1 WLS CALCOCO2 ZBTB21 ZFC3H1 YWHAG NES NUFIP2 ANKAR LRRC8B CREM ACER2 WARS1 EIF5 TSHZ1 ARL5B TCP1 LY96 LCA5 KIAA1549 TBX3 FBXL14 AHCTF1 MSX1 RAB27A TCF4 MAFF GPHRA ARHGEF28 TMSB10 RAPGEF4 IARS1 TRAF2 ACSL4 GTF3C3 RANGAP1 GRK5 SRSF5 MYCT1 NUDC RHBDD1 RALY APLP2 ITGAV PODXL PLSCR4 ETS1 CYLD BAZ1A FAM107B PRDX6 EIF4G2 APOL1 TMEM184B CCN1 LIMCH1 SAMD4A PNP APOL6 TSC22D2 SYNE1 AKAP12 MBNL2 FGFR1 BMP6 ARHGEF12 FAM117B OPA1 RBAK-RBAKDN STAU2 CGGBP1 FLNB ADAMTS9 ANKRD17 PTPN14 CPNE8 NMT2 GIT1 STX6 OPA3 HSPA8 ADGRL4 ST7 ITGB3BP TUBA1C ANKRD10 SOD2 LARP4 LRIG1 HIBCH DCLK1 SERPINH1 CLEC2B NFIL3 AP5M1 ZNF106 ZDHHC18 CNOT2 GCNA RAP1B MAPK1IP1L EXOC6 GYS1 PAWR PRNP CYTH3 HPS3 NR4A1 DDX5 HSP90AA1 BEND7 CLTC ALPL HSPA4 UTRN GLRX CXCL1 PPP2CB SELENOW ANKRD33B ZFPM2 UGP2 RPL11 B3GLCT CALM1 RUVBL2 PPP3CA MLKL ANKRD36C PHLDB2 GCH1 PLEKHB2 ANAPC16 TSPAN5 KPNA4 CCN2 TM4SF1 HSPE1 FAM13A PHF10 SARAF TAMALIN CCDC50 ANXA5 IFRD1 KLF7 ERN1 DOCK9 PRKCA TRAF6 PLOD2 RHOC FERMT2 GARRE1 TSPYL2 CCT2 SHROOM1 RAB30 RFX3 MBNL1 FGFR1OP2 PRKD2 STARD4 NUCB1 YY1 ABCB11 RHOJ TMEM87B SESN3 CCT5 RAPGEF1 ZEB1 NEK10 BCL6 RAI2 ICAM2 PLS3 CALD1 BCL10 KPNA5 LRP4 ASPH IFI27 ACVR1 CASP10 MYO5C RASIP1 GPHRB CYSTM1 SLC39A8 TOR1AIP2 ID3 CSF1 CEACAM19 TMEM140 FAS CCT3 CASP1 ANGPT2 RPL37A ACSL3 C17orf67 HMGB1 MBOAT7 SAT1 SOS1 CNN3 ABHD3 FAM89A MOB4 EGFR GBE1 ITPRIP YARS1 MYH9 CAVIN2 PAPOLA GBP2 USPL1 MIMS1 CAV1 TENT4B FOXC1 EXOC5 CLK1 RPP38 CRTC3 MED28 NEDD4 PLSCR2 BCAS2 AGPAT4 TBC1D8 NOP58 MKNK2 ADARB1 UTP23 PREX2 MIPOL1 TMED5 MORF4L2 HNRNPU ZNF532 PTGES3 HSPA1B CWF19L2 GKAP1 PGS1 EIF2S2 TMEM50B ATP6V1C1 C9orf72 SCAMP1 TARS1 CRY1 RBPMS HSPA4L SHANK3 MAPRE2 SERTAD1 RSBN1L DNAJB2 HEBP2 CYP39A1 DIS3 FKBP4 G3BP1 NAA50 QKI FAM219A WDR26 BST2 SQSTM1 MSI2 NFAT5 ARID5A MAFG APTX ASRGL1 N4BP2L2 FOXF1 KLF6 IPPK ADGRL2 IFNAR1 ITPRID2 SASH1 CFAP161 CAMK2D UBC HPRT1 RUVBL1 P4HA2 CNST HSPH1 JDP2 MPDZ NHERF2 SESTD1 TEAD4 PLAUR PDZRN3 ITGB1 MAGI3 CCT8 UFM1 FLNA HSPD1 ACTA2 MOSMO NR1D2 OSBPL1A ST13 TRIM25 PTPN1 MGAT5 TSEN15 TRAK2 TENT4A PLXNA2 FYN PLEKHG1 LSMEM1 JADE1 DGKE RALGAPA1 ABCG1 RGCC SUGT1 ENSA ARHGAP23 DNAJA1 RPLP1 RND3 ADGRF5 SPRED3 GOLM1 MAFK ABHD5 TMEM123 LDLR TTBK2 NECTIN2 DEDD2 LAMA5 SNAP23 MORC3 SLC7A11 SDCBP TPT1 PMP22 RAPGEF2 PGK1 GLS RYBP ARL5A A2M TCAF2 RHEB MGST2 FUBP1 MAST4 ZNF800 DOCK11 TANC1 PLCB1 MYO1E PLSCR1 FXR1 NAV2 APBB2 MYO10 UBQLN1 HIKESHI FOSL2 TPST2 PHACTR1 USP53 TRIM26 GJA1 PTPRM ZNF83 PIEZO1 ZFAND2A TRIO OSBPL10 ADGRG6 COBLL1 MICAL3 MSN BET1 SVIL CDC14A KCTD8 SBNO2 TTC19 ELOVL5 CASP5 DNAJB6 RNF217 GNAS CGAS HNRNPF PTK2 PPP1R3B IQCJ-SCHIP1 SSH1 SEM1 ATP5F1B AZIN1 LRRC8A MITD1 CHD3 MCL1 NAA16 FBXO11 PHF2 HSPB1 SEMA6B CCDC93 TBC1D2 ANO6 RAB21 GPBP1 CCT4 NUDT4 COL4A2 LAP3 C2CD2 METTL21A SLBP CYTH1 CAB39L CARHSP1 SLC38A2 RANBP3 PMAIP1 LATS2 ANKH RBKS ANKRD37 CARS1 DDX21 ANKRD12 IL3RA MAP3K13 HSPE1-MOB4 TRIM56 SPARC AP2B1 SORBS1 TNXB KATNAL2 MCTP1 HSP90AB1 RASGRF2 NUP210L STEAP1B PHLDB1 KDSR KHDRBS1 PLOD1 TEK ACVR1B COPA SPATS2L

Column: JCMM-26-3183-s004.xlsx-DEG_e3-Gene
Caption: distinct gene sets by expression change localized to each cluster (Figure 4C and Table **S9**)  Tab S9  Click here for additional data file
Genes (538): GPATCH8 NAIP RSRC1 OSBPL8 ACSL1 PIP4K2A DENND3 CECR2 NRXN3 KIF1B ADAM28 PCM1 TIMP2 KHDRBS3 NFIC PSD3 UNC5C CPEB3 HELZ DTNB PLXDC2 ALOX5 PIK3AP1 NKAIN2 TENM4 PRKN CADM1 KCNIP1 GAB2 FCGBP ATP8B4 INO80D WIPF1 AGO3 NPAS3 NCKAP1L BLNK RUNX1 USP32 CD53 PSEN1 VPS13C CCDC88A ABR TTLL7 AP1B1 APOE MOB1B CARD11 SNX29 UBAC2 ST6GAL1 QTMAN CACNA1D SUPT3H RABEP1 ITGAX FTH1 PRUNE2 ZNRF2 GPC5 CSF2RA RAB10 AKAP13 CSF1R NCOA2 HERC1 VAV1 LIMS1 CHD7 TRIM2 PPP1R21 TMEM117 PFKFB3 SGK1 CDC14B FAM149A RBM47 SDCCAG8 AKAP9 ARHGAP22 CAMK1D LAPTM5 SLC9A9 UBL3 OGFRL1 ZDHHC14 TLN2 GNG7 CELF1 PTPN2 PACSIN2 MAGI2 JAZF1 LINGO1 ARHGAP21 TNS3 SHTN1 MAP3K5 PPP2R2B RNF130 ZFHX3 ZNF609 CPQ CD74 C3 EDIL3 EP300 PLP1 HLA-DRA TBXAS1 MAP7 MITF TET3 PTPRJ CCDC91 RHBDF2 ITFG1 FCHSD2 OSBPL9 CACNB2 HAVCR2 SH3KBP1 PDE4DIP SLC11A1 NTRK3 ITPR1 HDAC9 RYR1 TBL1XR1 MVB12B DOCK5 LAMP2 RIN3 SRGAP2 TFEC MT-CO1 SYK ATP8A1 MBP FGD4 NRG3 LRP1B DIAPH2 CX3CR1 SNX13 PDE3B STRBP RBFOX1 PTPRD DTNA GRK3 HIPK2 EPB41L2 LSAMP NCAM2 RNF150 MYO1F REL SAMSN1 BHLHE41 MAPKAP1 TNRC6A OSBPL3 KCNMA1 IPCEF1 KDM2A TMEM144 WDFY2 FHIT MYO5A ARHGEF7 ANKUB1 SLC1A3 CBFA2T2 RGS1 ITM2B ARHGAP24 PLCL2 PEX5L SRGAP1 BPTF AP3B1 ST18 RCSD1 MT-ATP6 APPL2 PRKCB NHSL1 LMBRD1 CNTNAP2 ITPR2 PCNX2 GLUL PXK LPP ARAP2 SLC26A3 CADM2 CELF2 C2CD5 LCOR CACNA1A GAS7 INPP4A INPP5D MAF OTUD7A PLD1 MT-CO2 PLEKHA2 GPD2 CPVL SMAD2 ALCAM NBEA ATG4C BBX PARP8 COMMD10 SH3RF3 ZEB2 FMNL3 PIAS1 STX7 SYT1 PCDH9 AOAH FAF1 TBC1D2B MYO9B DLG2 CPM MTDH PADI2 KCNQ3 ENTPD1 UBE2E2 UBE2E1 SRGAP2B RGS12 BIN1 MON2 EHMT1 DPP10 ADGRB3 FMN1 DOCK2 SMURF1 C1QB EVI5 KCNQ1 RAP1GDS1 NTM ACYP2 DPYSL2 CLIP2 DOCK4 MACROH2A1 ANK3 RASA1 PLCL1 CYFIP1 UST SPTLC2 POU2F1 SMAP2 CIITA APBA1 ZNF710 DMXL1 MANBA SYNDIG1 MT-ND3 GPM6B FAM135A NSF SPG11 CDK19 FAM13B DLGAP1 RNF149 SAMHD1 RAP1A SPOCK1 RBPJ GOLGA4 SPP1 TET2 LRP1 CHKA SUMF1 ZFP36L1 TIAM1 IGSF21 ALPK1 PPP6R2 ADAP2 NSMCE2 TRPM2 SRGAP2C PRKAG2 ARRB1 NPL CYRIB NCK2 LPGAT1 TANC2 DAB1 DOCK8 SCLT1 TNRC18 ABHD12 GLDN SOCS6 SPRED1 ACTR2 SRGAP3 DPH6 ABI1 PPP1R12B DCAF6 RLF KCNIP4 UBE2K ATF6 CHST11 GRB2 CD86 USP24 PNISR SLC8A1 SLC39A11 TLR2 PAG1 HS3ST4 BMPR1A EML4 CACNA2D3 GRID2 EVL DST TBC1D14 DOCK10 STX8 FYB1 CTTNBP2 AKAP10 UMAD1 SCIN CDC42SE2 PBRM1 R3HDM2 PIK3R1 CYRIA LDLRAD4 RNF13 PAN3 PIK3R5 CDK14 DNAAF9 TBC1D5 ARHGAP12 UBR3 MT-ND1 ZNF652 AKAP6 TMCC1 WDR7 NAV3 RASGEF1C H2AC6 FAM168A SETX PTPRE LRRK2 RNF111 NCAM1 RNF213 ST8SIA4 BCL2 CTNNA3 TF ZMYM2 LONP2 RUNX2 ARHGAP15 DOCK3 LYN HIVEP3 RAB31 FNIP2 GSN KIRREL3 HTRA1 RB1 IKZF1 ATP9B TGFBR1 DIP2B MAML3 MYCBP2 IL17RA BRWD1 PTPRC TMEM156 TAOK1 PHC2 SSBP2 ZSWIM6 P2RY12 ARID1A FBXL20 PKN2 PPM1B SLA SSH2 CSF3R MT-CO3 CAPZB TAOK3 MAML2 RGS10 DSCAM SEMA4D OLR1 NFATC2 UBE4B UBE2D2 APBB1IP PDE1C MACROD2 TENT2 NAALADL2 PHLPP1 CAB39 FRMD4B ANKS1B FRMD4A ARHGEF6 BACH1 HCLS1 ASH1L OXR1 EPB41 STK4 KCNK13 ZFP36L2 NCKAP5 WDFY4 SORL1 XYLT1 LRRK1 KIDINS220 BMP2K SLC25A13 FRMD5 L3MBTL4 FOXP2 P2RX7 LPIN2 WDR70 LPAR6 PDE4B EPS8 RAB1A MAP3K2 CPED1 CEP170 SH3BGRL CSMD1 ANK2 EPB41L3 VPS8 SKAP2 GAREM1 SDK1 SGK3 ANOS1 MAPK10 SENP6 NRXN1 TTC3 SLC2A5 RTTN MS4A6A BTBD9 FNBP1 BICRAL SPATA6 CHSY3 ROBO1 ARMH3 TMSB4X GALNT2 NSD1 GTF2I WASF2 ANKRD44 LPAR1 SLC44A1 PSAP PREX1 DLEU7 SETD2 ARHGAP6 GPRIN3 SYT17 LY86 ADK CHD9 RASGEF1B PRKG1 AIG1 DNMT3A TAB2 KAZN POU2F2 IL1RAPL1 ARHGAP25 MGAT4A PHF20 LPCAT2 ELMO1 ATM GOLM2 TFCP2 KIF16B DMD WASHC4 CNTN4 SLC24A2 GRAMD1B ATRN SPECC1 LHFPL2 FUT8 CTSB
